Paper: PMC6513850
Gene lists read by software from the paper's tables and supplementary files (Rummagene). Names were converted to human gene symbols, whatever the organism studied; row order is not kept.

Column: 41598_2019_43820_MOESM4_ESM.xlsx-Sheet0-Upstream_Regulator
Caption: Wnt signalling components were identified as significant upstream regulators (Fig. 3D, left panel; Table **S3**)  Supplementary Table 3
Genes (903): KCTD11, BDNF, IL1B, GPS1, PSMC4, UGDH, ATF2, HNF4A, MRTFA, HCRT, CSF2, CYSLTR1, DNAJB4, CXCR3, ESRP2, NTRK3, ROR1, ELK4, MTPN, HGF, CLDN4, ESR1, SOCS3, PRKAG3, IGF1R, KRAS, CNTN1, SUMO3, GATA1, GLIPR2, APOA4, ACTL6A, MAPK8, SPARC, NTF3, PARP1, AKT1, RSPO3, TRRAP, GCLC, MRGPRX1, LEP, THPO, AZGP1, NOD1, RNF2, PLCG1, CDH1, PDGFB, DAB2IP, JUP, HIPK2, NEUROG1, ZNF467, IGF1, CEL, YY1, TBX3, RAP1GAP, CSF1, KCNJ2, CTNND1, HNRNPD, VSX1, NRTN, EGR1, HDAC3, GFRA2, DLX5, TEX11, SLC16A2, TGFBR1, PTPN11, CSF2RA, APC, ADCYAP1, CXCL12, GUSB, OSM, WNT5A, SIRT1, INSR, PTTG1, RYBP, GFAP, TWIST1, GAB1, ACP1, CASP8, PPP5C, HNRNPAB, PRDM5, FBXO32, ACHE, TCF4, CCN5, FGF19, NSD2, WNT4, AVP, KMT5B, DDR1, EGR2, RAC2, PAX6, WNT7A, NFKBID, GAL, AXIN1, CSNK1E, HNF1B, MED14, SP1, MAP3K1, EPGN, REST, RGCC, NF2, EIF4G2, CREBBP, WWC1, AKAP13, SMARCD3, RAB7A, NCOA6, TFF3, CXCL5, MTA1, PSMD6, ILF2, EN1, CRTC1, IDH2, PHF21A, TRH, HDC, CSK, NPPA, RBPJ, HAS1, MEMO1, FN1, NLGN2, ARHGEF11, S1PR3, NR0B2, DEF6, ILF3, GAST, SRSF6, SLCO1C1, GRK2, ADAM10, FOSL1, DACT3, CALCR, HDAC4, KCNIP3, GRIN1, RNH1, ACTA2, PER2, THRB, ATP1A2, RGMB, DLG3, GPR68, CTDNEP1, NRXN1, PLAT, DIAPH1, SLIT2, S100B, SNAI1, EP300, BCL11B, IL2RA, FBLN5, GH1, ZBTB33, HTATIP2, LYL1, MYOC, ALX1, MAD2L2, P2RY1, FOS, TSC22D3, RELN, SMAD4, IL16, ZNF503, TGFB1I1, LOXL3, ITPR1, PTGER2, SEMA3A, SPI1, CD40, SMARCA2, HTT, NMB, OSTM1, H1-2, TAF4, POU5F1, SCX, CITED2, KIDINS220, CCN4, RAB5B, GNRH1, JMJD1C, PTBP1, TCF7, PRKCA, KLF8, CD44, CADPS, JARID2, MCAM, ACTN4, EIF4EBP2, FGFR2, GPER1, GABRG2, WWP2, MKI67, BAIAP2, REL, STAT5A, RNF20, ITGB6, CSF3R, FGF16, SLC12A6, GATA3, SMAD3, FOXO3, RPE65, THRA, FYN, YY2, CDKN1B, HSPG2, TNFSF11, SNAI2, IGF2, SP3, ITGA6, CHRM2, SRC, RPS6KA2, NTF4, HDAC2, CALCA, ATP8A2, CHRM4, RASSF1, PRKCB, IFNG, BDKRB2, FASLG, TRPV1, FLI1, SLC30A3, ID3, RASA1, SBDS, POMC, IL5, OGA, ASCL2, TFAP4, CDK5R1, SAFB, PCBP1, KLK6, FOXH1, STAT3, PPP1CA, TCIRG1, CACNG8, AGRP, FBXO25, EPHB2, FGFR1, ADAR, TGFBR3, HOXA9, GNA13, EDN1, SOCS1, IL2RB, CCKAR, CTBP2, PRF1, BTG3, CBX2, MGAT3, ELL, IL3, RGS16, ADCYAP1R1, MBD3, GIP, FGF14, ELK3, MYCN, PTEN, PPP1R1B, FGFR4, ADORA2A, PTK2B, TET1, RUNX2, ELAVL1, HSP90AA1, NOS1, SMARCA4, CD160, RARG, ANKS1A, TH, KLF4, TLR4, IL27, FGF2, PITX2, RHOA, RBM3, WDTC1, BMP7, AGO2, PDE6B, ADRA1A, CNDP2, HLX, CD40LG, CMKLR1, CAMK2A, DLX2, DRD1, JUN, FOXG1, TRIM29, PSEN1, CDH13, MGAT5, IAPP, F7, GALNT3, EHMT1, SLITRK5, PDPN, OPRK1, SUZ12, PDGFRA, IGF2BP1, SFTPA1, GHRHR, FANCA, GCH1, ITGA5, LGR4, SPIB, ITGB1, PTAFR, DSP, HMGA1, NANOG, ADRA1D, SUMO2, PRDM16, EREG, ZFYVE9, SLC1A2, RPS6KA4, H1-5, RXRA, IL11RA, CAPN3, LOXL2, APLN, KREMEN1, ADAM15, TIMELESS, DPP4, CTNNB1, TAX1BP3, CDC6, DSC2, GMNN, NR4A1, CYP2C9, RASSF6, NPS, ZKSCAN3, GAD1, NFKBIA, SNAI3, SMARCE1, PBX2, BMP5, MARCKSL1, PTGS2, BRAF, PRMT2, MAP2K1, ADIPOQ, FADD, ERF, AGR2, ST6GALNAC1, AKIRIN2, CSF1R, C1QA, SETDB1, DTNBP1, PTPRR, LEPR, ITGBL1, PLCD1, RING1, PGR, VHL, ROR2, MACROH2A1, POU4F3, BCL10, RARA, PRNP, GTF2I, NCOR1, NOD2, LIPE, FRS2, PRRX1, IRS1, CLSTN1, PPY, COL6A1, HDAC1, TFF2, ATM, ADM2, SHC1, MET, MIF, CD70, DBH, POLR2A, TEC, AGER, SLC39A6, CDKL2, TOR2A, WNT7B, TXN, GTF2H4, ERBB4, IL15RA, IRS2, RPS6KA5, ALK, MAPT, SPTBN1, DACH1, CDK9, SELE, NKX3-1, SPDEF, GRM5, DBP, PRDX2, CRABP1, SFRP4, AQP1, RBP1, LASP1, CDH4, ACVR1C, ATXN7, WNT3A, IQGAP1, AJUBA, MAPK3, S1PR2, ONECUT1, GRB10, CTBP1, ZMIZ2, FOXM1, NFKB1, IKBKB, AGTRAP, MYC, KIFAP3, EGF, MAPK1, PTP4A3, CSF3, IQSEC1, CCN2, SCN1B, RCOR1, XPA, SCN7A, SULF2, IL1R1, PSMC5, HTR7, TRPM3, NXF1, ZNF24, SOX2, CSNK2A1, RTKN, GNAO1, INHBA, HIVEP2, EGFR, VIP, STMN1, ADAM19, F3, ATE1, ELK1, DVL2, UCN2, ENO1, ATF7, DIO2, JAK2, CUL7, GPR132, CAV1, GLI1, CCN6, F2, HESX1, NCOR2, PALS1, APOE, BCAR1, MAML1, PTHLH, RUNX1T1, HBEGF, GPI, IL2RG, GDNF, F11R, SPRY2, NR2F1, TP53, MTUS1, MUC4, PEA15, TGFB1, NR4A3, CCR4, GRM3, MAPK9, ETS1, STAT4, NFATC3, FAS, TNR, WNT1, DAB2, CLEC11A, PRDM8, DUSP5, MITF, RAF1, DLC1, OGT, SGK1, RAMP3, YAP1, PLA2G2A, ROCK1, RND3, KLB, MECP2, GLI2, SMURF2, TBPL1, CRY1, CSNK2A2, OXTR, PTK2, ADRB3, EEF1D, LDLR, NGFR, RLN2, CLDN3, PRKCE, IL1A, ARHGDIA, EIF2AK3, MIA, CST3, KIF17, E2F1, ARHGEF17, NMNAT1, STAT6, NEO1, NR5A2, DCN, RAB27A, NEU3, SH3BP2, GPNMB, DRD3, CDX2, LYPD6, MEIS2, TGFB3, PTGER1, MYCBP, F2RL3, PTGES, HRAS, HOXA1, MED12, CDKN2A, TGFB2, LIF, TCL1A, BANP, TLR3, ALDH1A2, F2R, DUSP4, CCND1, C1QL1, CCL5, KREMEN2, CD244, IPMK, CHRM1, ESR2, ID2, SPP1, CDK8, MAPK14, CUL1, CHI3L1, DLG4, GALNT6, AR, RANBP9, CBR1, SPRY1, AFP, PDE3A, ESRP1, NHERF1, SRF, BMX, TWIST2, NOTCH1, MAP3K4, UBE2V1, TDG, ZIC2, CREB1, EHF, PENK, TNF, SOX9, CRY2, PRL, SDCBP, GCG, LIMA1, GRAP, MBNL3, ATF1, YWHAB, FLOT2, ID4, NGF, EPO, MRAS, HGS, HOXB4, CSF2RB, CCDC80, TCF7L1, CREM, NTS, ITGAV, CCK, AURKA, IL4, BRD4, CEBPA, DICER1, INHBB, NTRK1, EGR4, KIT, FGF3, IGF2BP3, IL18, SUB1, ADRA1B, CST5, BLNK, CARTPT, BLOC1S5, VAV1, EIF2AK2, EPHB1, MPL, NPPC, RPS6KA3, NPAS2, MALT1, RUVBL1, PRDM1, DSG2, PNN, MTBP, GCNT1, NR3C2, AMER1, GBX2, PTX3, IL6, DYNLL1, ALCAM, ID1, BRD2, CXCL14, WT1, HUWE1, RHO, AHNAK, MMP9, ITCH, H1-3, EPCAM, DNMT3A, RELA, RAC1, MEN1, UTS2, NUCB2, LAMC1, IRF8, AKAP12, INS, HNRNPA1, MMP1, TREM1, APP, EBI3, VCAM1, POR, CNR2, NUP107, KISS1, IDH1, STK11, TP63, EDN3, SH3KBP1, CLDN1, CAPNS1, HIF1A, H1-1, GCLM, RET, SENP7, EDNRA, MEIS1, MAPK10, ERBB2, ARAF, PRKAA2, IRAK4, AREG, NPY1R, CD38, VGF, KHDRBS1, PECAM1, AGTR1, IL15, ACSL5, EFEMP1, ARTN, STAT1, SIN3A, IL2, GAB2, LRPAP1, BCL2L1, CHRM3, CLCA2, PTGFR, EMD, GALP, MUC1, USP22, AGT, PTH, TGFBI, TLR9, B4GALNT1, THY1, NR3C1, PIAS2, GCGR, TXK, FAF1, SPTBN2, IQGAP2, PSMA2, RRAS2, CMTM8, MYD88, ERBB3, ITGA9, NRG1, RASGRF1, PDX1, OMG, SP2, EXOSC10, RGS19, CXCR4, TP73, MAP2K4, EZH2, MAPK8IP2, VIM, PCDH11Y, CYSLTR2, GCK, SERPIND1, NDRG1, TFAP2C, PIK3R1, TCF3, BCL6, STAT5B, TYRO3, HAS2, FDCSP, SH2B2, RUVBL2, PRKG2, ARHGEF1, PRKAR2B, PPID, RARB, FOXO1, PROK2, CNTF, HNRNPA2B1, TSC2, PBRM1, THRAP3, TLE1, PHIP, MST1R, SRRM1, ZYX, DDX5, TACR1, RBP2, NCK1, PDE4B, PDS5B, COPS8, DKK1, AHR, FZD9, PODXL, TBXT, MXD1, GPRC6A, EWSR1, NTRK2, DGCR8, IL10, SOX17, SMARCB1, LCOR, KAT2A, FXYD5, FGF1, GREM1, LEF1, GLP1R, ARHGEF28
